Paper: PMC11415481
Gene lists read by software from the paper's tables and supplementary files (Rummagene). Names were converted to human gene symbols, whatever the organism studied; row order is not kept.

Column: 10266_2024_Article_920.nxml-Table_1-Gene
Genes (5): BGLAP DMP1 TNFRSF11B RUNX2 DSPP
